Paper: PMC9517614
Source: Rummagene, which extracts columns of genes from supplementary tables. Genes are given as human symbols even where the study used another organism, and not in the table's order.

Column: ijerph-19-11178.nxml--IFs
Caption: or phase 2 infant formulas were not significantly different for Cd, Hg, and Pb (**Table 3**)  Average concentrations of toxic elements in phase 1 and phase 2 infant formulas marketed in BrazilAlME1NC1NN1DM1DA1ME2NC2NN2DM2DA2
Genes (6): CNBP, DMPK, DR1, ME1, ME2, TPM2
